Source: Rummagene, which extracts columns of genes from supplementary tables. Genes are given as human symbols even where the study used another organism, and not in the table's order.

Genes (1741): AARS1, ABCD3, ABCE1, ABCF1, ABCF2, ABHD10, ABHD14B, ABI1, ABL1, ABL2, ABLIM1, ACACA, ACADVL, ACAP2, ACAT1, ACLY, ACOT7, ACOT9, ACSL3, ACSL4, ACSL5, ACTB, ACTBL2, ACTG1, ACTN4, ACTR1A, ACTR2, ACTR3, ADAM10, ADAR, ADH1C, ADK, ADRM1, AFG2B, AGAP3, AGK, AGPAT4, AGPAT5, AGRN, AHNAK, AHSA1, AHSG, AIFM1, AIMP1, AIMP2, AKAP11, AKAP12, AKAP8L, AKAP9, AKR1A1, AKT1, ALCAM, ALDH18A1, ALDH1A3, ALDH1B1, ALDH3A2, ALDOC, AMY1A, AMY2A, AMY2B, ANKRD28, ANKS1A, ANKS1B, ANP32A, ANP32B, ANXA1, ANXA2, ANXA3, ANXA5, ANXA6, AP1G1, AP2A1, AP2A2, AP2B1, AP2M1, AP2S1, AP3B1, AP3D1, AP3M1, AP3S1, APOBEC3C, APOBEC3F, APPL1, APRT, AQR, ARAF, ARAP1, ARAP3, ARCN1, ARF1, ARF3, ARF4, ARGLU1, ARHGAP12, ARHGAP17, ARHGAP32, ARHGAP42, ARHGAP45, ARHGDIA, ARHGEF19, ARHGEF35, ARHGEF5, ARHGEF6, ARHGEF7, ARL1, ARL2, ARL6IP4, ARMC6, ARPC1A, ARPC1B, ARPC2, ARPC3, ARPC4, ARPC5, ARPC5L, ASAP1, ASAP2, ASCC2, ASNS, ASPH, ATAD3A, ATAD3B, ATF1, ATIC, ATP13A1, ATP1A1, ATP1B3, ATP2A1, ATP2A2, ATP5F1A, ATP5F1B, ATP5F1D, ATP5F1E, ATP5IF1, ATP5ME, ATP5MF, ATP5MG, ATP5MJ, ATP5MK, ATP5PB, ATP5PD, ATP5PF, ATP5PO, ATP6V0A1, ATP6V1A, ATXN2, ATXN2L, AXL, B4GALT5, BAD, BAG2, BANF1, BCAP31, BCAR1, BCAR3, BCCIP, BCL2L1, BCLAF1, BDH1, BIRC6, BLK, BLTP2, BLVRB, BMS1, BMX, BOLA2, BRAF, BRCC3, BRIX1, BTF3, BUB3, BYSL, C1QBP, C1orf35, CACYBP, CAD, CALHM2, CALM1, CALML5, CALU, CAMK2A, CAMK2D, CAMK2G, CAMSAP3, CANX, CAPN1, CAPN2, CAPNS1, CAPRIN1, CAPZA1, CAPZA2, CAPZB, CARM1, CARMIL1, CASP9, CAT, CAV1, CAV2, CAVIN1, CAVIN3, CBL, CBLB, CBLC, CBX1, CBX3, CCAR1, CCAR2, CCDC6, CCDC88C, CCNY, CCP110, CCT2, CCT3, CCT4, CCT5, CCT6A, CCT7, CCT8, CD151, CD2AP, CD2BP2, CD44, CD59, CD9, CDC20, CDC37, CDC42, CDC42BPG, CDC42EP1, CDC42SE2, CDC5L, CDC73, CDCP1, CDH1, CDH3, CDK1, CDK11A, CDK11B, CDK12, CDK9, CEACAM1, CEBPB, CEP192, CEP89, CEPT1, CFAP65, CFL1, CHAF1A, CHAF1B, CHCHD4, CHD1, CHD3, CHD4, CHD5, CHEK1, CHERP, CHN2, CHPF, CHUK, CISD1, CKAP5, CKB, CLIC1, CLN6, CLNS1A, CLTC, CMPK1, CNBP, CNP, COMT, COP1, COPA, COPRS, COQ6, COQ8A, CORO1B, CORO1C, CORO2A, COTL1, COX4I1, COX5A, COX5B, COX6B1, COX6C, COX7A2, COXFA4, CP, CPSF3, CPT1A, CRABP2, CREB1, CRIP1, CRK, CRKL, CRTAP, CS, CSDE1, CSE1L, CSK, CSNK1A1, CSNK1A1L, CSNK1D, CSNK1E, CSNK2A1, CSNK2B, CTNNA1, CTNNA2, CTNNB1, CTNND1, CTPS1, CTR9, CTSB, CTTN, CUL7, CWC25, CYB5B, CYB5R1, CYC1, CYCS, CYFIP1, CYFIP2, DAB2IP, DAP3, DARS1, DBN1, DCAF1, DCAF7, DCAF8, DCP1A, DCP2, DCTN4, DDA1, DDB1, DDOST, DDX10, DDX17, DDX18, DDX19A, DDX19B, DDX20, DDX21, DDX23, DDX24, DDX25, DDX28, DDX39B, DDX41, DDX42, DDX46, DDX47, DDX5, DDX50, DDX6, DECR1, DEK, DENND4C, DERL1, DGCR2, DHCR24, DHCR7, DHPS, DHX15, DHX29, DHX30, DHX33, DHX38, DHX9, DIABLO, DIMT1, DIS3, DLAT, DLG1, DLST, DNAAF5, DNAJA1, DNAJA2, DNAJA3, DNAJB1, DNAJB11, DNAJC10, DNM1, DNM2, DNMBP, DNMT1, DOCK1, DOCK4, DOCK5, DOCK7, DOK2, DOLPP1, DPM1, DPP7, DRG1, DSG1, DSG2, DSP, DSTN, DUSP1, DUSP4, DUSP6, DUSP9, DYNC1H1, E2F7, EBNA1BP2, ECH1, EDC3, EDC4, EEF1A1, EEF1B2, EEF1E1, EEF1G, EEF2, EFHD2, EFTUD2, EGF, EGFR, EHD2, EIF1AX, EIF1AY, EIF2A, EIF2S1, EIF2S2, EIF2S3, EIF2S3B, EIF3A, EIF3B, EIF3C, EIF3CL, EIF3E, EIF3F, EIF3G, EIF3H, EIF3I, EIF3J, EIF3K, EIF3L, EIF3M, EIF4A1, EIF4A2, EIF4A3, EIF4B, EIF5, EIF5A, EIF5A2, EIF5AL1, EIF6, ELAVL1, ELF3, ELK1, ELK4, ELMO2, ELMO3, ELOB, ELOC, EMC2, EMD, EML3, EPB41L2, EPB41L4B, EPCAM, EPHA2, EPN1, EPN3, EPS15, EPS15L1, EPS8, ERBB2, ERBB3, ERBB4, ERBIN, ERC1, ERCC2, ERF, ERGIC2, ERH, ERLIN1, ERLIN2, ERP29, ERRFI1, ESD, ETF1, ETFA, ETFB, ETV3, EXOC2, EXOC4, EXOSC1, EXOSC2, EXOSC3, EXOSC8, EZR, FAM110C, FAM117B, FAM120A, FAM162A, FAM3C, FANCD2, FANCI, FAR1, FARP2, FARSA, FARSB, FASN, FASTKD2, FAT1, FBL, FBXO2, FDFT1, FDPS, FGF2, FGFR1, FGR, FKBP1A, FKBP4, FKBP5, FLII, FLNA, FLNC, FNTA, FOS, FOXO1, FRMD6, FSCN1, FTSJ3, FUS, FXR1, FXR2, FYN, G3BP1, G3BP2, G6PD, GAA, GAB1, GAB2, GAK, GAR1, GAREM1, GART, GATAD2B, GBF1, GCAT, GCC2, GCN1, GDF15, GDI1, GDI2, GEMIN4, GEMIN5, GIT1, GIT2, GJA1, GLG1, GLO1, GLUD1, GLUD2, GLYR1, GMPPA, GMPS, GNAI1, GNAI2, GNB1, GNB2, GNB4, GNG12, GNL1, GNL3, GOLT1B, GOPC, GOT1, GOT2, GPC1, GPC4, GPS2, GPX8, GRAMD4, GRB10, GRB2, GRB7, GRHPR, GRN, GRPEL1, GRWD1, GSN, GSTO1, GSTP1, GTF2B, GTF2F1, GTF2I, GTF3C4, GTF3C5, GTPBP4, GYS1, H1-0, H1-10, H1-2, H1-3, H1-4, H2AC11, H2AC12, H2AC14, H2AC18, H2AC20, H2AC25, H2AC4, H2AC6, H2AC7, H2AJ, H2AX, H2AZ1, H2AZ2, H2BC1, H2BC11, H2BC12, H2BC12L, H2BC13, H2BC14, H2BC15, H2BC17, H2BC18, H2BC21, H2BC3, H2BC5, H2BC9, H3-3A, H3-4, H3-5, H3C1, H3C15, H4C1, HACD3, HACL2, HADHA, HADHB, HAT1, HCK, HDAC1, HDAC2, HDGF, HDLBP, HIGD1A, HIGD1C, HINT2, HIP1, HLA-A, HLA-B, HLA-C, HM13, HMBS, HMGA1, HMGB1, HMGB2, HMGB3, HMGN2, HMGN3, HMMR, HNRNPA0, HNRNPA1, HNRNPA1L2, HNRNPA2B1, HNRNPA3, HNRNPAB, HNRNPC, HNRNPCL1, HNRNPDL, HNRNPF, HNRNPH3, HNRNPK, HNRNPL, HNRNPLL, HNRNPM, HNRNPR, HNRNPU, HNRNPUL2, HOOK2, HPRT1, HPS5, HPX, HRAS, HSD17B10, HSD17B11, HSD17B12, HSDL2, HSF1, HSP90AA1, HSP90AB1, HSP90B1, HSPA1A, HSPA4, HSPA4L, HSPA5, HSPA6, HSPA8, HSPA9, HSPB1, HSPBP1, HSPD1, HSPE1, HSPG2, HSPH1, HTT, HUWE1, HYOU1, IARS1, IARS2, ICMT, IDH1, IDH2, IER3IP1, IGF2BP2, IGF2BP3, IKBKG, ILF2, ILF3, ILK, IMMT, IMPDH2, INO80D, INPPL1, IPO4, IPO5, IPO7, IPO8, IPO9, IQGAP1, IQGAP2, IQGAP3, IQSEC1, IRS1, ISG15, ITCH, ITGA2, ITGA3, ITPR3, ITPRID2, ITSN2, IVNS1ABP, JAK1, JAK2, JPT1, JUN, JUND, JUP, KANK1, KANK2, KARS1, KCTD5, KDELR1, KDM1A, KEAP1, KHDRBS1, KIAA1614, KIAA2013, KIF11, KIFC1, KLF11, KLHL27, KNL1, KPNB1, KRAS, KRR1, KRT17, KRT18, KRT7, KRT8, KSR1, LAD1, LAMTOR3, LAP3, LARP1, LARP4, LARP4B, LARS1, LBR, LCK, LDLR, LEMD2, LEMD3, LEO1, LGALS3BP, LIMA1, LIMK1, LIN7C, LLGL1, LLGL2, LMAN2, LMNA, LMNB2, LONP1, LPIN1, LPP, LRCH1, LRPPRC, LRRC59, LRRFIP1, LRRK1, LSR, LTA4H, LTBP1, LUC7L, LUC7L2, LUC7L3, LYAR, LYN, LZTS2, MAD2L1, MAGEB2, MAGEE1, MAGT1, MALL, MAP2K1, MAP2K2, MAP2K3, MAP2K4, MAP2K5, MAP2K6, MAP2K7, MAP3K1, MAP3K11, MAP3K14, MAP3K15, MAP3K2, MAP3K3, MAP3K4, MAP3K5, MAP3K6, MAP3K7, MAP4, MAP4K1, MAPK1, MAPK14, MAPK3, MAPK7, MAPK8, MAPKAPK2, MAPKAPK3, MAPRE1, MARCKS, MARCKSL1, MAT2A, MAT2B, MATR3, MBP, MCAT, MCM2, MCM3, MCM4, MCM5, MCM6, MCM7, MCU, MDH2, MEMO1, MEPCE, MGA, MGST1, MGST3, MICALL1, MKNK1, MLF2, MMS19, MOB2, MOGS, MPP7, MRPL10, MRPL11, MRPL12, MRPL15, MRPL16, MRPL17, MRPL18, MRPL2, MRPL22, MRPL23, MRPL24, MRPL28, MRPL3, MRPL32, MRPL38, MRPL39, MRPL4, MRPL42, MRPL43, MRPL44, MRPL45, MRPL47, MRPL49, MRPL50, MRPL53, MRPL55, MRPL57, MRPS10, MRPS11, MRPS12, MRPS14, MRPS15, MRPS17, MRPS18A, MRPS18B, MRPS18C, MRPS2, MRPS21, MRPS22, MRPS23, MRPS24, MRPS25, MRPS26, MRPS27, MRPS28, MRPS30, MRPS31, MRPS33, MRPS34, MRPS35, MRPS5, MRPS6, MRPS7, MRPS9, MRTFA, MRTFB, MRTO4, MSH2, MSH6, MT-CO1, MT-CO2, MT-ND4, MTA1, MTA2, MTAP, MTCH1, MTCH2, MTDH, MTHFD1, MTHFD1L, MTMR14, MTNR1B, MTO1, MTUS1, MVP, MYBBP1A, MYC, MYCBP, MYLK, MYLK2, MYO1B, MYO1C, MYO1D, MYO5A, MYO5B, MYO5C, MYO6, MYOF, MZT1, MZT2B, NAA50, NAP1L1, NAP1L4, NAPRT, NAT10, NCAPD2, NCBP1, NCK1, NCK2, NCKAP1, NCLN, NDRG1, NDUFA10, NDUFA13, NDUFC2, NDUFC2-KCTD14, NDUFS2, NEDD4L, NEDD8, NEMF, NES, NF1, NF2, NFKB2, NHSL1, NHSL3, NIFK, NIPSNAP1, NIPSNAP2, NKAP, NKAPL, NME1, NME1-NME2, NME2, NOC2L, NOL8, NOLC1, NONO, NOP2, NOP56, NOP58, NPEPPS, NPM1, NPM3, NQO1, NRAS, NT5C2, NTMT1, NUBP2, NUCLEOLIN, NUDC, NUFIP2, NUP160, NUP188, NXF1, OBI1, OBSCN, OCIAD1, OGA, OLA1, OSBPL11, OSBPL8, OTUB1, OTUD4, P4HB, PABIR2, PABPC1, PABPC3, PABPC4, PABPN1, PAF1, PAFAH1B2, PAFAH1B3, PAICS, PAK1, PAK2, PAK6, PANK2, PAPSS1, PARD3, PARD6B, PARD6G, PARK7, PARP1, PARP4, PARS2, PCBP1, PCBP2, PCBP3, PCK2, PCNA, PDAP1, PDCD2L, PDCD4, PDCD5, PDCL3, PDHB, PDIA6, PDLIM5, PDLIM7, PDP1, PDPK1, PDXDC1, PDZD11, PEAK1, PEBP1, PELO, PES1, PFDN1, PFDN2, PFDN4, PFDN5, PFDN6, PFKFB3, PGAM5, PGD, PGGT1B, PGK1, PGM3, PHACTR4, PHB1, PHB2, PHF5A, PHLDA1, PHLDA2, PHLDB3, PIGS, PIK3C2A, PIK3C2B, PIK3CA, PIK3CB, PIK3CD, PIK3CG, PIK3R1, PIK3R2, PIK3R3, PIK3R4, PITPNA, PKD1, PKN2, PKP1, PKP2, PKP3, PLAU, PLBD2, PLCG1, PLCG2, PLD1, PLD2, PLEC, PLIN3, PLK1, PLPBP, PLS3, PLSCR1, PNP, PNPLA6, POLD1, POLE, POLR2A, POLR2B, POLR2L, POLRMT, PON2, POP1, POP7, POR, PPFIBP1, PPHLN1, PPIA, PPID, PPL, PPM1A, PPM1B, PPM1G, PPOX, PPP1CA, PPP2CA, PPP2CB, PPP2R1A, PPP2R1B, PPP2R2A, PPP2R2D, PPP2R5C, PPP2R5E, PPP3CA, PPP3CB, PPP4C, PPP4R1, PPP6C, PPP6R1, PPP6R3, PRAG1, PRDX1, PRDX2, PRDX5, PRDX6, PRKAA1, PRKACA, PRKACB, PRKAR1A, PRKAR1B, PRKCA, PRKCB, PRKCD, PRKCE, PRKCG, PRKCI, PRKCSH, PRKCZ, PRKD1, PRKDC, PRMT1, PRMT5, PRNP, PROCR, PRPF19, PRPF31, PRPF4, PRPF6, PRPF8, PRPS1, PRPS2, PRPSAP1, PRPSAP2, PRR5, PSAP, PSAT1, PSMA5, PSMA7, PSMB6, PSMC1, PSMC2, PSMC3, PSMC4, PSMC5, PSMC6, PSMD11, PSMD14, PSMD2, PSMD3, PSMD7, PSME2, PSME3, PSPC1, PSTPIP2, PTBP1, PTCD1, PTCD2, PTCD3, PTDSS1, PTGES3, PTK2, PTK2B, PTK6, PTK7, PTPN11, PTPN12, PTPN6, PTPRA, PTPRF, PTPRR, PTS, PURB, PWP1, PXN, PYCR1, PYCR2, QPCT, QPCTL, RAB18, RAB1B, RAB35, RAB5A, RAB5C, RAB6A, RAB6B, RAC1, RACK1, RAD23B, RAF1, RALA, RALB, RALBP1, RALGDS, RALY, RAN, RANBP10, RANBP2, RAP1A, RAP1B, RAP1GAP, RAP1GDS1, RAPGEF1, RARS1, RASA1, RB1, RB1CC1, RBBP4, RBBP7, RBFOX1, RBFOX2, RBFOX3, RBM10, RBM17, RBM25, RBM28, RBM3, RBM39, RBMX, RBMXL1, RBMXL2, RCC1, RCC2, RCL1, RCN1, RCN2, RDH11, REEP5, REPS1, REPS2, RGS12, RHBDF2, RHOA, RHOC, RHPN1, RIF1, RIN1, RIOK1, RIOK2, RIOK3, RIOX2, RIPK1, RNF213, RNGTT, RNPEP, ROCK1, ROCK2, RP9, RPF2, RPL10, RPL10A, RPL10L, RPL11, RPL12, RPL13, RPL13A, RPL14, RPL15, RPL18, RPL18A, RPL19, RPL21, RPL22, RPL22L1, RPL23, RPL23A, RPL24, RPL26, RPL27, RPL27A, RPL28, RPL29, RPL3, RPL30, RPL31, RPL32, RPL34, RPL35, RPL35A, RPL36, RPL36A, RPL36AL, RPL37, RPL37A, RPL38, RPL39, RPL4, RPL5, RPL6, RPL7, RPL7A, RPL8, RPL9, RPLP0, RPLP1, RPLP2, RPN1, RPN2, RPP25L, RPS11, RPS13, RPS15, RPS18, RPS20, RPS21, RPS23, RPS24, RPS26, RPS27, RPS27A, RPS27L, RPS28, RPS29, RPS6, RPS6KA1, RPS6KA2, RPS6KA3, RPS6KA4, RPS6KA5, RPS8, RPS9, RPSA, RPTOR, RPUSD3, RPUSD4, RRBP1, RRM1, RRP15, RRP9, RRS1, RSL1D1, RTCA, RTKN2, RUVBL1, RUVBL2, S100A4, S100A6, S100A7, S100A7A, SACK1D, SACK1H, SAFB, SAPCD2, SART1, SART3, SCO1, SCRIB, SCYL2, SDC1, SDC4, SDF2L1, SDF4, SDHA, SEC16A, SEC23B, SEC24A, SEC61A1, SEC61A2, SEC61B, SERBP1, SERPINB1, SERPINB8, SERPINB9, SERPINH1, SERPINI2, SET, SF3A1, SF3A2, SF3A3, SF3B1, SF3B2, SF3B3, SF3B4, SFN, SFPQ, SFXN1, SGPL1, SH2B3, SH2D3C, SH3BGRL, SH3BP1, SH3GL2, SH3GL3, SH3KBP1, SHC1, SHMT2, SHOC2, SIN3A, SIPA1L1, SKIC8, SKP1, SLAIN2, SLC16A1, SLC16A3, SLC25A1, SLC25A10, SLC25A11, SLC25A12, SLC25A18, SLC25A22, SLC25A3, SLC25A4, SLC25A40, SLC25A5, SLC25A6, SLC29A1, SLC2A1, SLC35G1, SLC39A10, SLC39A7, SLC3A2, SLC43A3, SLC4A1AP, SLC4A7, SLC7A5, SLIRP, SMAD2, SMAD3, SMAD4, SMARCA1, SMARCA5, SMARCC2, SMN1, SMPDL3B, SNCA, SND1, SNRNP200, SNRNP40, SNRPB, SNRPD1, SNRPD2, SNRPD3, SNRPE, SNRPF, SNRPG, SNRPN, SNX18, SOCS1, SOCS3, SORD, SOS1, SOS2, SP1, SPATS2, SPATS2L, SPIN1, SPRY2, SPTAN1, SPTBN4, SPTLC1, SQSTM1, SRBD1, SRC, SRF, SRP19, SRP68, SRRM1, SRRM2, SRSF10, SRSF2, SRSF4, SRSF5, SRSF6, SRSF7, SSBP1, SSH2, SSR1, SSR4, ST14, STAT1, STAT2, STAT3, STAT5A, STAT5B, STAU1, STIM2, STIP1, STK38, STK38L, STK39, STMN1, STT3A, STXBP1, SUB1, SUCLG1, SUGT1, SUMO2, SUMO3, SUN2, SUPT5H, SURF4, SUZ12, SVIL, SYNCRIP, SYNGR2, SYNJ2, TAF4, TALDO1, TAMM41, TANC2, TARDBP, TBC1D15, TBC1D7, TBC1D9B, TBCA, TBCD, TBL2, TCF25, TCP1, TECR, TELO2, TFAM, TFB1M, TGIF1, TGM3, THAP11, THEM6, THRAP3, TIMM13, TIMM44, TIMM50, TIMM9, TIMMDC1, TJP1, TJP2, TK1, TLCD1, TLN1, TM9SF3, TMA7, TMCO1, TMED1, TMED10, TMED2, TMED4, TMED5, TMED7, TMEM126A, TMEM14B, TMEM14C, TMEM160, TMEM161A, TMEM33, TMEM43, TMOD3, TMPO, TMSB10, TMSB4X, TMX1, TNIP1, TNK2, TNPO1, TNS3, TOMM22, TOMM34, TOP1, TOR1AIP1, TP53, TPI1, TPM3, TPM4, TPP1, TPP2, TPR, TPT1, TRA2B, TRAF2, TRAF3, TRAP1, TRIM21, TRIM25, TRIM26, TRIM27, TRIM28, TRIM72, TRIP13, TRIP6, TRMT10C, TRMT112, TRUB2, TSEN34, TTC17, TTLL12, TUBA1A, TUBA1B, TUBA1C, TUBA3C, TUBA3E, TUBA4A, TUBB, TUBB2A, TUBB2B, TUBB3, TUBB4A, TUBB4B, TUBB6, TUBB8, TUBG1, TUBG2, TUBGCP2, TUBGCP3, TUBGCP4, TUFM, TVP23B, TWF1, TWF2, TXNDC12, U2AF1, U2AF2, U2SURP, UBA1, UBA52, UBB, UBC, UBE2N, UBE2NL, UBE2O, UBE4A, UBR4, UBR5, UBTF, UBXN1, UHRF1, UPF1, UQCR10, UQCRB, UQCRC1, UQCRC2, UQCRFS1, UQCRH, UQCRQ, USP10, USP11, USP15, USP24, USP27X, USP34, USP5, USP7, USP9X, USP9Y, VAPA, VAPB, VARS1, VAT1, VAV1, VAV2, VAV3, VBP1, VCL, VCP, VDAC1, VDAC2, VIM, VPS29, WARS1, WASF1, WASF2, WASL, WDR1, WDR13, WDR26, WDR36, WDR43, WDR6, WDR62, WDR77, WNK1, WNT16, WWC1, XPO1, XPOT, XRCC5, XRCC6, YAP1, YARS1, YARS2, YBX1, YBX3, YES1, YTHDF2, YTHDF3, YWHAB, YWHAE, YWHAG, YWHAH, YWHAQ, YWHAZ, ZC3HAV1, ZC3HC1, ZFP91, ZNF638, ZNG1A, ZNG1B, ZNG1E, ZNG1F, ZYX
Column: 41467_2019_14224_MOESM18_ESM.xlsx-IF_scores-Information_flow_IF_analysis
Caption: a >2-fold difference in IFS in EGFRNetmtKRAS-Hi vs. EGFRNetmtKRAS-Lo (Fig. 5b and Supplementary Data **14**)  Supplementary Data 14

Genes (145): ABCE1, ACAP2, ACTN4, AP3M1, ATAD3B, ATIC, ATP5F1B, AXL, BLK, BMX, CALM1, CAPNS1, CDC42, CEBPB, CHD1, CPT1A, CS, CSNK2A1, CYC1, DDX17, DDX21, DDX24, DHX9, DPM1, EBNA1BP2, EIF6, FBL, FOXO1, FYN, G3BP1, G3BP2, GAK, GNL3, GRWD1, GYS1, H1-10, H1-3, H2AC25, H2AC4, H2AC6, H2BC11, H2BC12, H2BC12L, H2BC13, H2BC14, H2BC15, H2BC18, H2BC3, H2BC5, H2BC9, H3-3A, H3-4, H3-5, H3C1, H3C15, H4C1, HADHA, HDGF, HIGD1A, HIGD1C, HM13, HMGA1, HNRNPA0, HNRNPA1, HNRNPA1L2, HNRNPA3, HNRNPR, HSP90AA1, HSP90AB1, HSPA1A, HSPA8, HSPBP1, HSPH1, LRRC59, MAP4K1, MAPK14, MAPK7, MAPK8, MAPKAPK2, MAPKAPK3, MAT2A, MCU, MGST1, MSH2, MYLK2, NOC2L, NUCLEOLIN, PABPC1, PABPC3, PABPC4, PHB2, PKN2, POLRMT, PPM1G, PRKAA1, PRKACB, PRKCE, PRKCG, PRKCI, PRPS1, PRPS2, PRPSAP1, PSAT1, RAN, RANBP2, RBMX, RNPEP, ROCK1, RPS21, RPS26, RPS6, RPS6KA2, RPS6KA3, S100A6, SART1, SLC25A22, SLC25A3, SLC25A6, SLC39A7, SLC3A2, SLC4A1AP, SMARCC2, SNRPD2, SNRPN, SOCS1, SPATS2L, SRC, SSR1, STIP1, STK39, SUGT1, TELO2, TIMM44, TMEM161A, TNIP1, TNK2, TOP1, TPM3, TRA2B, TRIM26, TUBA1A, TUBB6, TUBB8, USP7, VAPA
Column: 41467_2019_14224_MOESM18_ESM.xlsx-IF_mtKRAS-Hi-Nodes_with_higher_information_flow_in_mtKRAS-Hi
Caption: a >2-fold difference in IFS in EGFRNetmtKRAS-Hi vs. EGFRNetmtKRAS-Lo (Fig. 5b and Supplementary Data **14**)  Supplementary Data 14

Genes (203): ACADVL, ACTB, ACTG1, ACTR2, ACTR3, ADK, ADRM1, AKR1A1, ANXA3, ANXA5, AP2A1, ARAP1, ARGLU1, ARHGEF5, ARPC1A, ARPC1B, ARPC2, ARPC3, ARPC4, ARPC5, ARPC5L, ATP5F1E, ATP5IF1, ATP5ME, ATP5MF, ATP5MG, ATP5MK, ATP5PB, ATP5PD, ATP5PF, ATP5PO, BCL2L1, BCLAF1, BIRC6, BOLA2, C1orf35, CAMSAP3, CAPZA1, CAPZA2, CARMIL1, CASP9, CAV1, CAVIN1, CBL, CBLC, CFL1, CHN2, CORO1B, CORO1C, CORO2A, COX4I1, COX7A2, CRK, CYCS, DCP2, DDX39B, DDX46, DHCR24, DNAJA3, DOCK1, DOK2, DPP7, DSG1, DSTN, DUSP4, ECH1, EEF1G, EIF1AY, EIF3K, EIF4B, ELK4, EMD, ERBB3, ERH, ESD, EXOSC3, FANCD2, FAT1, FGFR1, FLII, FOS, G6PD, GAREM1, GNAI2, GSN, H2AC18, H2AC20, HPX, HSPB1, HTT, IPO4, IQGAP1, JUND, KDELR1, LIMA1, LIMK1, LMNA, LRPPRC, MAP2K1, MBP, MRPL12, MRPL50, MRPS2, MRPS23, MRPS25, MRPS26, MRPS27, MRPS28, MRPS31, MRPS33, MRPS35, MRPS5, MRPS6, MRPS7, MTA2, MYCBP, MYO1B, MYO1D, MYO5B, MYO6, NAP1L4, NCK1, OTUD4, PEBP1, PFDN4, PFKFB3, PIK3R3, PLD1, PLD2, PLEC, POR, PPM1A, PPM1B, PPP1CA, PRDX2, PRDX5, PRKACA, PRKCD, PRKD1, PSMC2, PSMC3, PSMC4, PSMC5, PSMC6, PSMD11, PSMD14, PSMD3, PTK2, PTPRR, PYCR1, RB1, RHOA, RIN1, RP9, RPL10A, RPL23A, RPL24, RPL36, RPL37, RPL9, RPLP2, RPS27L, RPS6KA5, SCO1, SEC23B, SGPL1, SH2D3C, SH3BGRL, SHOC2, SLC16A1, SLIRP, SMN1, SRP19, SRSF7, SSR4, STAT1, STT3A, SUCLG1, SUN2, SVIL, TCF25, TMOD3, TMPO, TPI1, TPP2, TPT1, TRIM25, TUBA3C, TUBA3E, TUFM, TWF1, UBE2N, UBE2NL, UQCR10, USP15, VBP1, VDAC2, WDR1, WDR13, WDR26, YWHAG, YWHAZ, ZYX
Column: 41467_2019_14224_MOESM18_ESM.xlsx-IF_mtKRAS-Lo-Nodes_with_higher_information_flow_in_mtKRAS-Lo
Caption: a >2-fold difference in IFS in EGFRNetmtKRAS-Hi vs. EGFRNetmtKRAS-Lo (Fig. 5b and Supplementary Data **14**)  Supplementary Data 14

Genes (1740): AARS1, ABCD3, ABCE1, ABCF1, ABCF2, ABHD10, ABHD14B, ABI1, ABL1, ABL2, ABLIM1, ACACA, ACADVL, ACAP2, ACAT1, ACLY, ACOT7, ACOT9, ACSL3, ACSL4, ACSL5, ACTB, ACTBL2, ACTG1, ACTN4, ACTR1A, ACTR2, ACTR3, ADAM10, ADAR, ADH1C, ADK, ADRM1, AFG2B, AGAP3, AGK, AGPAT4, AGPAT5, AGRN, AHNAK, AHSA1, AHSG, AIFM1, AIMP1, AIMP2, AKAP11, AKAP12, AKAP8L, AKAP9, AKR1A1, AKT1, ALCAM, ALDH18A1, ALDH1A3, ALDH1B1, ALDH3A2, ALDOC, AMY1A, AMY2A, AMY2B, ANKRD28, ANKS1A, ANKS1B, ANP32A, ANP32B, ANXA1, ANXA2, ANXA3, ANXA5, ANXA6, AP1G1, AP2A1, AP2A2, AP2B1, AP2M1, AP2S1, AP3B1, AP3D1, AP3M1, AP3S1, APOBEC3C, APOBEC3F, APPL1, APRT, AQR, ARAF, ARAP1, ARAP3, ARCN1, ARF1, ARF3, ARF4, ARGLU1, ARHGAP12, ARHGAP17, ARHGAP32, ARHGAP42, ARHGAP45, ARHGDIA, ARHGEF19, ARHGEF35, ARHGEF5, ARHGEF6, ARHGEF7, ARL1, ARL2, ARL6IP4, ARMC6, ARPC1A, ARPC1B, ARPC2, ARPC3, ARPC4, ARPC5, ARPC5L, ASAP1, ASAP2, ASCC2, ASNS, ASPH, ATAD3A, ATAD3B, ATF1, ATIC, ATP13A1, ATP1A1, ATP1B3, ATP2A1, ATP2A2, ATP5F1A, ATP5F1B, ATP5F1D, ATP5F1E, ATP5IF1, ATP5ME, ATP5MF, ATP5MG, ATP5MJ, ATP5MK, ATP5PB, ATP5PD, ATP5PF, ATP5PO, ATP6V0A1, ATP6V1A, ATXN2, ATXN2L, AXL, B4GALT5, BAD, BAG2, BANF1, BCAP31, BCAR1, BCAR3, BCCIP, BCL2L1, BCLAF1, BDH1, BIRC6, BLK, BLTP2, BLVRB, BMS1, BMX, BOLA2, BRAF, BRCC3, BRIX1, BTF3, BUB3, BYSL, C1QBP, C1orf35, CACYBP, CAD, CALHM2, CALM1, CALML5, CALU, CAMK2A, CAMK2D, CAMK2G, CAMSAP3, CANX, CAPN1, CAPN2, CAPNS1, CAPRIN1, CAPZA1, CAPZA2, CAPZB, CARM1, CARMIL1, CASP9, CAT, CAV1, CAV2, CAVIN1, CAVIN3, CBL, CBLB, CBLC, CBX1, CBX3, CCAR1, CCAR2, CCDC6, CCDC88C, CCNY, CCP110, CCT2, CCT3, CCT4, CCT5, CCT6A, CCT7, CCT8, CD151, CD2AP, CD2BP2, CD44, CD59, CD9, CDC20, CDC37, CDC42, CDC42BPG, CDC42EP1, CDC42SE2, CDC5L, CDC73, CDCP1, CDH1, CDH3, CDK1, CDK11A, CDK11B, CDK12, CDK9, CEACAM1, CEBPB, CEP192, CEP89, CEPT1, CFAP65, CFL1, CHAF1A, CHAF1B, CHCHD4, CHD1, CHD3, CHD4, CHD5, CHEK1, CHERP, CHN2, CHPF, CHUK, CISD1, CKAP5, CKB, CLIC1, CLN6, CLNS1A, CLTC, CMPK1, CNBP, CNP, COMT, COP1, COPA, COPRS, COQ6, COQ8A, CORO1B, CORO1C, CORO2A, COTL1, COX4I1, COX5A, COX5B, COX6B1, COX6C, COX7A2, COXFA4, CP, CPSF3, CPT1A, CRABP2, CREB1, CRIP1, CRK, CRKL, CRTAP, CS, CSDE1, CSE1L, CSK, CSNK1A1, CSNK1A1L, CSNK1D, CSNK1E, CSNK2A1, CSNK2B, CTNNA1, CTNNA2, CTNNB1, CTNND1, CTPS1, CTR9, CTSB, CTTN, CUL7, CWC25, CYB5B, CYB5R1, CYC1, CYCS, CYFIP1, CYFIP2, DAB2IP, DAP3, DARS1, DBN1, DCAF1, DCAF7, DCAF8, DCP1A, DCP2, DCTN4, DDA1, DDB1, DDOST, DDX10, DDX17, DDX18, DDX19A, DDX19B, DDX20, DDX21, DDX23, DDX24, DDX25, DDX28, DDX39B, DDX41, DDX42, DDX46, DDX47, DDX5, DDX50, DDX6, DECR1, DEK, DENND4C, DERL1, DGCR2, DHCR24, DHCR7, DHPS, DHX15, DHX29, DHX30, DHX33, DHX38, DHX9, DIABLO, DIMT1, DIS3, DLAT, DLG1, DLST, DNAAF5, DNAJA1, DNAJA2, DNAJA3, DNAJB1, DNAJB11, DNAJC10, DNM1, DNM2, DNMBP, DNMT1, DOCK1, DOCK4, DOCK5, DOCK7, DOK2, DOLPP1, DPM1, DPP7, DRG1, DSG1, DSG2, DSP, DSTN, DUSP1, DUSP4, DUSP6, DUSP9, DYNC1H1, E2F7, EBNA1BP2, ECH1, EDC3, EDC4, EEF1A1, EEF1B2, EEF1E1, EEF1G, EEF2, EFHD2, EFTUD2, EGF, EHD2, EIF1AX, EIF1AY, EIF2A, EIF2S1, EIF2S2, EIF2S3, EIF2S3B, EIF3A, EIF3B, EIF3C, EIF3CL, EIF3E, EIF3F, EIF3G, EIF3H, EIF3I, EIF3J, EIF3K, EIF3L, EIF3M, EIF4A1, EIF4A2, EIF4A3, EIF4B, EIF5, EIF5A, EIF5A2, EIF5AL1, EIF6, ELAVL1, ELF3, ELK1, ELK4, ELMO2, ELMO3, ELOB, ELOC, EMC2, EMD, EML3, EPB41L2, EPB41L4B, EPCAM, EPHA2, EPN1, EPN3, EPS15, EPS15L1, EPS8, ERBB2, ERBB3, ERBB4, ERBIN, ERC1, ERCC2, ERF, ERGIC2, ERH, ERLIN1, ERLIN2, ERP29, ERRFI1, ESD, ETF1, ETFA, ETFB, ETV3, EXOC2, EXOC4, EXOSC1, EXOSC2, EXOSC3, EXOSC8, EZR, FAM110C, FAM117B, FAM120A, FAM162A, FAM3C, FANCD2, FANCI, FAR1, FARP2, FARSA, FARSB, FASN, FASTKD2, FAT1, FBL, FBXO2, FDFT1, FDPS, FGF2, FGFR1, FGR, FKBP1A, FKBP4, FKBP5, FLII, FLNA, FLNC, FNTA, FOS, FOXO1, FRMD6, FSCN1, FTSJ3, FUS, FXR1, FXR2, FYN, G3BP1, G3BP2, G6PD, GAA, GAB1, GAB2, GAK, GAR1, GAREM1, GART, GATAD2B, GBF1, GCAT, GCC2, GCN1, GDF15, GDI1, GDI2, GEMIN4, GEMIN5, GIT1, GIT2, GJA1, GLG1, GLO1, GLUD1, GLUD2, GLYR1, GMPPA, GMPS, GNAI1, GNAI2, GNB1, GNB2, GNB4, GNG12, GNL1, GNL3, GOLT1B, GOPC, GOT1, GOT2, GPC1, GPC4, GPS2, GPX8, GRAMD4, GRB10, GRB2, GRB7, GRHPR, GRN, GRPEL1, GRWD1, GSN, GSTO1, GSTP1, GTF2B, GTF2F1, GTF2I, GTF3C4, GTF3C5, GTPBP4, GYS1, H1-0, H1-10, H1-2, H1-3, H1-4, H2AC11, H2AC12, H2AC14, H2AC18, H2AC20, H2AC25, H2AC4, H2AC6, H2AC7, H2AJ, H2AX, H2AZ1, H2AZ2, H2BC1, H2BC11, H2BC12, H2BC12L, H2BC13, H2BC14, H2BC15, H2BC17, H2BC18, H2BC21, H2BC3, H2BC5, H2BC9, H3-3A, H3-4, H3-5, H3C1, H3C15, H4C1, HACD3, HACL2, HADHA, HADHB, HAT1, HCK, HDAC1, HDAC2, HDGF, HDLBP, HIGD1A, HIGD1C, HINT2, HIP1, HLA-A, HLA-B, HLA-C, HM13, HMBS, HMGA1, HMGB1, HMGB2, HMGB3, HMGN2, HMGN3, HMMR, HNRNPA0, HNRNPA1, HNRNPA1L2, HNRNPA2B1, HNRNPA3, HNRNPAB, HNRNPC, HNRNPCL1, HNRNPDL, HNRNPF, HNRNPH3, HNRNPK, HNRNPL, HNRNPLL, HNRNPM, HNRNPR, HNRNPU, HNRNPUL2, HOOK2, HPRT1, HPS5, HPX, HRAS, HSD17B10, HSD17B11, HSD17B12, HSDL2, HSF1, HSP90AA1, HSP90AB1, HSP90B1, HSPA1A, HSPA4, HSPA4L, HSPA5, HSPA6, HSPA8, HSPA9, HSPB1, HSPBP1, HSPD1, HSPE1, HSPG2, HSPH1, HTT, HUWE1, HYOU1, IARS1, IARS2, ICMT, IDH1, IDH2, IER3IP1, IGF2BP2, IGF2BP3, IKBKG, ILF2, ILF3, ILK, IMMT, IMPDH2, INO80D, INPPL1, IPO4, IPO5, IPO7, IPO8, IPO9, IQGAP1, IQGAP2, IQGAP3, IQSEC1, IRS1, ISG15, ITCH, ITGA2, ITGA3, ITPR3, ITPRID2, ITSN2, IVNS1ABP, JAK1, JAK2, JPT1, JUN, JUND, JUP, KANK1, KANK2, KARS1, KCTD5, KDELR1, KDM1A, KEAP1, KHDRBS1, KIAA1614, KIAA2013, KIF11, KIFC1, KLF11, KLHL27, KNL1, KPNB1, KRAS, KRR1, KRT17, KRT18, KRT7, KRT8, KSR1, LAD1, LAMTOR3, LAP3, LARP1, LARP4, LARP4B, LARS1, LBR, LCK, LDLR, LEMD2, LEMD3, LEO1, LGALS3BP, LIMA1, LIMK1, LIN7C, LLGL1, LLGL2, LMAN2, LMNA, LMNB2, LONP1, LPIN1, LPP, LRCH1, LRPPRC, LRRC59, LRRFIP1, LRRK1, LSR, LTA4H, LTBP1, LUC7L, LUC7L2, LUC7L3, LYAR, LYN, LZTS2, MAD2L1, MAGEB2, MAGEE1, MAGT1, MALL, MAP2K1, MAP2K2, MAP2K3, MAP2K4, MAP2K5, MAP2K6, MAP2K7, MAP3K1, MAP3K11, MAP3K14, MAP3K15, MAP3K2, MAP3K3, MAP3K4, MAP3K5, MAP3K6, MAP3K7, MAP4, MAP4K1, MAPK1, MAPK14, MAPK3, MAPK7, MAPK8, MAPKAPK2, MAPKAPK3, MAPRE1, MARCKS, MARCKSL1, MAT2A, MAT2B, MATR3, MBP, MCAT, MCM2, MCM3, MCM4, MCM5, MCM6, MCM7, MCU, MDH2, MEMO1, MEPCE, MGA, MGST1, MGST3, MICALL1, MKNK1, MLF2, MMS19, MOB2, MOGS, MPP7, MRPL10, MRPL11, MRPL12, MRPL15, MRPL16, MRPL17, MRPL18, MRPL2, MRPL22, MRPL23, MRPL24, MRPL28, MRPL3, MRPL32, MRPL38, MRPL39, MRPL4, MRPL42, MRPL43, MRPL44, MRPL45, MRPL47, MRPL49, MRPL50, MRPL53, MRPL55, MRPL57, MRPS10, MRPS11, MRPS12, MRPS14, MRPS15, MRPS17, MRPS18A, MRPS18B, MRPS18C, MRPS2, MRPS21, MRPS22, MRPS23, MRPS24, MRPS25, MRPS26, MRPS27, MRPS28, MRPS30, MRPS31, MRPS33, MRPS34, MRPS35, MRPS5, MRPS6, MRPS7, MRPS9, MRTFA, MRTFB, MRTO4, MSH2, MSH6, MT-CO1, MT-CO2, MT-ND4, MTA1, MTA2, MTAP, MTCH1, MTCH2, MTDH, MTHFD1, MTHFD1L, MTMR14, MTNR1B, MTO1, MTUS1, MVP, MYBBP1A, MYC, MYCBP, MYLK, MYLK2, MYO1B, MYO1C, MYO1D, MYO5A, MYO5B, MYO5C, MYO6, MYOF, MZT1, MZT2B, NAA50, NAP1L1, NAP1L4, NAPRT, NAT10, NCAPD2, NCBP1, NCK1, NCK2, NCKAP1, NCLN, NDRG1, NDUFA10, NDUFA13, NDUFC2, NDUFC2-KCTD14, NDUFS2, NEDD4L, NEDD8, NEMF, NES, NF1, NF2, NFKB2, NHSL1, NHSL3, NIFK, NIPSNAP1, NIPSNAP2, NKAP, NKAPL, NME1, NME1-NME2, NME2, NOC2L, NOL8, NOLC1, NONO, NOP2, NOP56, NOP58, NPEPPS, NPM1, NPM3, NQO1, NRAS, NT5C2, NTMT1, NUBP2, NUCLEOLIN, NUDC, NUFIP2, NUP160, NUP188, NXF1, OBI1, OBSCN, OCIAD1, OGA, OLA1, OSBPL11, OSBPL8, OTUB1, OTUD4, P4HB, PABIR2, PABPC1, PABPC3, PABPC4, PABPN1, PAF1, PAFAH1B2, PAFAH1B3, PAICS, PAK1, PAK2, PAK6, PANK2, PAPSS1, PARD3, PARD6B, PARD6G, PARK7, PARP1, PARP4, PARS2, PCBP1, PCBP2, PCBP3, PCK2, PCNA, PDAP1, PDCD2L, PDCD4, PDCD5, PDCL3, PDHB, PDIA6, PDLIM5, PDLIM7, PDP1, PDPK1, PDXDC1, PDZD11, PEAK1, PEBP1, PELO, PES1, PFDN1, PFDN2, PFDN4, PFDN5, PFDN6, PFKFB3, PGAM5, PGD, PGGT1B, PGK1, PGM3, PHACTR4, PHB1, PHB2, PHF5A, PHLDA1, PHLDA2, PHLDB3, PIGS, PIK3C2A, PIK3C2B, PIK3CA, PIK3CB, PIK3CD, PIK3CG, PIK3R1, PIK3R2, PIK3R3, PIK3R4, PITPNA, PKD1, PKN2, PKP1, PKP2, PKP3, PLAU, PLBD2, PLCG1, PLCG2, PLD1, PLD2, PLEC, PLIN3, PLK1, PLPBP, PLS3, PLSCR1, PNP, PNPLA6, POLD1, POLE, POLR2A, POLR2B, POLR2L, POLRMT, PON2, POP1, POP7, POR, PPFIBP1, PPHLN1, PPIA, PPID, PPL, PPM1A, PPM1B, PPM1G, PPOX, PPP1CA, PPP2CA, PPP2CB, PPP2R1A, PPP2R1B, PPP2R2A, PPP2R2D, PPP2R5C, PPP2R5E, PPP3CA, PPP3CB, PPP4C, PPP4R1, PPP6C, PPP6R1, PPP6R3, PRAG1, PRDX1, PRDX2, PRDX5, PRDX6, PRKAA1, PRKACA, PRKACB, PRKAR1A, PRKAR1B, PRKCA, PRKCB, PRKCD, PRKCE, PRKCG, PRKCI, PRKCSH, PRKCZ, PRKD1, PRKDC, PRMT1, PRMT5, PRNP, PROCR, PRPF19, PRPF31, PRPF4, PRPF6, PRPF8, PRPS1, PRPS2, PRPSAP1, PRPSAP2, PRR5, PSAP, PSAT1, PSMA5, PSMA7, PSMB6, PSMC1, PSMC2, PSMC3, PSMC4, PSMC5, PSMC6, PSMD11, PSMD14, PSMD2, PSMD3, PSMD7, PSME2, PSME3, PSPC1, PSTPIP2, PTBP1, PTCD1, PTCD2, PTCD3, PTDSS1, PTGES3, PTK2, PTK2B, PTK6, PTK7, PTPN11, PTPN12, PTPN6, PTPRA, PTPRF, PTPRR, PTS, PURB, PWP1, PXN, PYCR1, PYCR2, QPCT, QPCTL, RAB18, RAB1B, RAB35, RAB5A, RAB5C, RAB6A, RAB6B, RAC1, RACK1, RAD23B, RAF1, RALA, RALB, RALBP1, RALGDS, RALY, RAN, RANBP10, RANBP2, RAP1A, RAP1B, RAP1GAP, RAP1GDS1, RAPGEF1, RARS1, RASA1, RB1, RB1CC1, RBBP4, RBBP7, RBFOX1, RBFOX2, RBFOX3, RBM10, RBM17, RBM25, RBM28, RBM3, RBM39, RBMX, RBMXL1, RBMXL2, RCC1, RCC2, RCL1, RCN1, RCN2, RDH11, REEP5, REPS1, REPS2, RGS12, RHBDF2, RHOA, RHOC, RHPN1, RIF1, RIN1, RIOK1, RIOK2, RIOK3, RIOX2, RIPK1, RNF213, RNGTT, RNPEP, ROCK1, ROCK2, RP9, RPF2, RPL10, RPL10A, RPL10L, RPL11, RPL12, RPL13, RPL13A, RPL14, RPL15, RPL18, RPL18A, RPL19, RPL21, RPL22, RPL22L1, RPL23, RPL23A, RPL24, RPL26, RPL27, RPL27A, RPL28, RPL29, RPL3, RPL30, RPL31, RPL32, RPL34, RPL35, RPL35A, RPL36, RPL36A, RPL36AL, RPL37, RPL37A, RPL38, RPL39, RPL4, RPL5, RPL6, RPL7, RPL7A, RPL8, RPL9, RPLP0, RPLP1, RPLP2, RPN1, RPN2, RPP25L, RPS11, RPS13, RPS15, RPS18, RPS20, RPS21, RPS23, RPS24, RPS26, RPS27, RPS27A, RPS27L, RPS28, RPS29, RPS6, RPS6KA1, RPS6KA2, RPS6KA3, RPS6KA4, RPS6KA5, RPS8, RPS9, RPSA, RPTOR, RPUSD3, RPUSD4, RRBP1, RRM1, RRP15, RRP9, RRS1, RSL1D1, RTCA, RTKN2, RUVBL1, RUVBL2, S100A4, S100A6, S100A7, S100A7A, SACK1D, SACK1H, SAFB, SAPCD2, SART1, SART3, SCO1, SCRIB, SCYL2, SDC1, SDC4, SDF2L1, SDF4, SDHA, SEC16A, SEC23B, SEC24A, SEC61A1, SEC61A2, SEC61B, SERBP1, SERPINB1, SERPINB8, SERPINB9, SERPINH1, SERPINI2, SET, SF3A1, SF3A2, SF3A3, SF3B1, SF3B2, SF3B3, SF3B4, SFN, SFPQ, SFXN1, SGPL1, SH2B3, SH2D3C, SH3BGRL, SH3BP1, SH3GL2, SH3GL3, SH3KBP1, SHC1, SHMT2, SHOC2, SIN3A, SIPA1L1, SKIC8, SKP1, SLAIN2, SLC16A1, SLC16A3, SLC25A1, SLC25A10, SLC25A11, SLC25A12, SLC25A18, SLC25A22, SLC25A3, SLC25A4, SLC25A40, SLC25A5, SLC25A6, SLC29A1, SLC2A1, SLC35G1, SLC39A10, SLC39A7, SLC3A2, SLC43A3, SLC4A1AP, SLC4A7, SLC7A5, SLIRP, SMAD2, SMAD3, SMAD4, SMARCA1, SMARCA5, SMARCC2, SMN1, SMPDL3B, SNCA, SND1, SNRNP200, SNRNP40, SNRPB, SNRPD1, SNRPD2, SNRPD3, SNRPE, SNRPF, SNRPG, SNRPN, SNX18, SOCS1, SOCS3, SORD, SOS1, SOS2, SP1, SPATS2, SPATS2L, SPIN1, SPRY2, SPTAN1, SPTBN4, SPTLC1, SQSTM1, SRBD1, SRC, SRF, SRP19, SRP68, SRRM1, SRRM2, SRSF10, SRSF2, SRSF4, SRSF5, SRSF6, SRSF7, SSBP1, SSH2, SSR1, SSR4, ST14, STAT1, STAT2, STAT3, STAT5A, STAT5B, STAU1, STIM2, STIP1, STK38, STK38L, STK39, STMN1, STT3A, STXBP1, SUB1, SUCLG1, SUGT1, SUMO2, SUMO3, SUN2, SUPT5H, SURF4, SUZ12, SVIL, SYNCRIP, SYNGR2, SYNJ2, TAF4, TALDO1, TAMM41, TANC2, TARDBP, TBC1D15, TBC1D7, TBC1D9B, TBCA, TBCD, TBL2, TCF25, TCP1, TECR, TELO2, TFAM, TFB1M, TGIF1, TGM3, THAP11, THEM6, THRAP3, TIMM13, TIMM44, TIMM50, TIMM9, TIMMDC1, TJP1, TJP2, TK1, TLCD1, TLN1, TM9SF3, TMA7, TMCO1, TMED1, TMED10, TMED2, TMED4, TMED5, TMED7, TMEM126A, TMEM14B, TMEM14C, TMEM160, TMEM161A, TMEM33, TMEM43, TMOD3, TMPO, TMSB10, TMSB4X, TMX1, TNIP1, TNK2, TNPO1, TNS3, TOMM22, TOMM34, TOP1, TOR1AIP1, TP53, TPI1, TPM3, TPM4, TPP1, TPP2, TPR, TPT1, TRA2B, TRAF2, TRAF3, TRAP1, TRIM21, TRIM25, TRIM26, TRIM27, TRIM28, TRIM72, TRIP13, TRIP6, TRMT10C, TRMT112, TRUB2, TSEN34, TTC17, TTLL12, TUBA1A, TUBA1B, TUBA1C, TUBA3C, TUBA3E, TUBA4A, TUBB, TUBB2A, TUBB2B, TUBB3, TUBB4A, TUBB4B, TUBB6, TUBB8, TUBG1, TUBG2, TUBGCP2, TUBGCP3, TUBGCP4, TUFM, TVP23B, TWF1, TWF2, TXNDC12, U2AF1, U2AF2, U2SURP, UBA1, UBA52, UBB, UBC, UBE2N, UBE2NL, UBE2O, UBE4A, UBR4, UBR5, UBTF, UBXN1, UHRF1, UPF1, UQCR10, UQCRB, UQCRC1, UQCRC2, UQCRFS1, UQCRH, UQCRQ, USP10, USP11, USP15, USP24, USP27X, USP34, USP5, USP7, USP9X, USP9Y, VAPA, VAPB, VARS1, VAT1, VAV1, VAV2, VAV3, VBP1, VCL, VCP, VDAC1, VDAC2, VIM, VPS29, WARS1, WASF1, WASF2, WASL, WDR1, WDR13, WDR26, WDR36, WDR43, WDR6, WDR62, WDR77, WNK1, WNT16, WWC1, XPO1, XPOT, XRCC5, XRCC6, YAP1, YARS1, YARS2, YBX1, YBX3, YES1, YTHDF2, YTHDF3, YWHAB, YWHAE, YWHAG, YWHAH, YWHAQ, YWHAZ, ZC3HAV1, ZC3HC1, ZFP91, ZNF638, ZNG1A, ZNG1B, ZNG1E, ZNG1F, ZYX
Column: 41467_2019_14224_MOESM18_ESM.xlsx-IF_scatterplot_table-Values_for_scatterplot
Caption: a >2-fold difference in IFS in EGFRNetmtKRAS-Hi vs. EGFRNetmtKRAS-Lo (Fig. 5b and Supplementary Data **14**)  Supplementary Data 14

Paper: PMC6981206 (part 3 of 6)
